Source: Rummagene, which extracts columns of genes from supplementary tables. Genes are given as human symbols even where the study used another organism, and not in the table's order.

Genes (10): CACNA1D CD44 CDK1 GAPDH MAPK10 MMP3 MMP9 PROM1 TP53 WNT9B
Column: v1.xml-Table_1-Gene_name

Paper: PMC13741780
